Paper: PMC13604874
Source: Rummagene, which extracts columns of genes from supplementary tables. Genes are given as human symbols even where the study used another organism, and not in the table's order.

Column: v1.xml-Table_1-Genes
Genes (5): CASP3, CASP7, EGFR, FOXP3, GAPDH
